Paper: PMC10150242 (part 2 of 6)
Source: Rummagene, which extracts columns of genes from supplementary tables. Genes are given as human symbols even where the study used another organism, and not in the table's order.

Column: mcr-22-0635_supplementary_table_s3_suppst3.xlsx-X1-combined_raw_data-Gene_names
Caption: Proteomics MeT5A isogenics and MPM cell lines  Click here for additional data file
Genes (2242): RPL31 SERPINB9 RAB32 LARS2 LIG1 TPD52 COPB2 PPP4C AKR1A1 PRPF6 ETHE1 GEMIN5 TSTD1 MRPS15 MTA1 HDDC3 DLD EMC6 TSR1 PEF1 ARPC2 SAE1 SNRPA GFM1 UAP1 TAGLN RPS25 RPS9 RPS12 TMOD3 BLMH IPO5 B2M ATP5F1D ADSL ATG9A REXO2 CYC1 JPT1 KPNB1 SNRPD2 ATP6V0D1 NOC3L PDLIM4 TRMT61A NQO2 ERO1A EIF2B1 CIRBP KIF11 CNDP2 AHNAK SRP9 SNX6 MAOA SELENOO FKBP3 KRT8 SEC24B ACAT2 EIF4A3 MAP1S TRIM23 ARF4 TIMM8A MACROH2A1 API5 IARS2 NDRG3 ACSF2 MYDGF MANF SPAG9 MRPL19 SUGP2 HAGH DPY30 MCM3 LARS1 PPP1CC NGDN VIM PSMB5 EXOSC1 EIF4A2 UBE2M GSTK1 STIP1 POLR2J CNPY3 SNAP23 PPIF TMEM43 APRT P4HB MTAP SMNDC1 MAK16 PSIP1 TRUB1 ARFGAP1 IGSF8 CMBL ACTN1 PROCR SLC3A2 POLR3A HNRNPA2B1 HIBCH HMGB2 NDUFA11 NUCLEOLIN KPNA6 HNRNPL PABPN1 PSMD3 SDHB GNAS ACTR1B ETF1 HNRNPH1 ANP32A GEMIN6 POLD1 LSM6 PRKAR1A PCK2 SLC25A3 SP140L P4HA2 RPL35 TPX2 PYGB CDO1 ACP1 TIMM9 RFC2 DDX21 PSMC6 NASP EIF3G IDH2 WASHC4 EXOSC10 ERI1 PAPSS1 EXOC6B SPCS3 PSMD12 MDH1 MRPS12 PTPN1 PTPRF GADD45GIP1 EIF2S1 UTP18 CLTB S100A16 BCAP31 COMT CYGB MIMS1 GTF2F2 TBCD MAD1L1 DUSP23 SCEL CAP1 ALDH3A2 PPFIA1 BCS1L CUL1 RDX ARHGDIA PIN4 DDX17 UBAP2L UFD1 SMC2 PNPT1 AP2M1 SBDS MFN1 RPL23A CPSF1 SMARCC2 RHEB PGP CTSA COPA SLC44A2 ACACA ATXN2L TBL3 FSCN1 CEBPZ UROD CBFB SH3BGRL3 CALU CFAP44 RPL38 FBL GMPPB PITPNB TRMT112 SUB1 UQCC3 MAVS SCP2 TJP2 G3BP1 EEF1A2 CYB5A PAK2 RPL27 GPX4 SDR39U1 RBM28 NPEPPS MTA2 IQGAP1 TPT1 RAB8A FAM3C GNAI2 ACTL6A GCLC YWHAZ H3C1 CTTN WDR3 CGNL1 TMTC3 AK2 RPL5 ITGAV SSR3 MRPL13 PGRMC2 NSFL1C RAB18 NDUFB9 MRPS14 PGAM1 RPL13 ARF6 AAK1 DHRS2 SEC11A ACO1 LAMTOR1 TRIM28 PFDN2 TARS1 BRI3BP TAGLN2 LSM5 ANLN KPNA1 RBM8A DDOST NUBP2 SRSF7 PSMC3 PODXL UQCRC2 MYL6 RPL34 XPOT DNPEP RPS18 NCAPH ADK NOC2L DRG1 LSM2 SNRPA1 RANBP2 PSMC5 OGDH RPL23 PTGES2 ACOT7 MRTO4 CCDC88A ARCN1 STAG2 TIMM17B RPS3 XRCC1 UCHL1 PRRC2C IRF2BPL GMFB EMD NUDC ATP6V1A AKR1B1 PREP BOLA2 TXNDC5 PTGES3 CBX5 ALDH18A1 GMPPA BCAT1 NOL6 MYH14 MRPL21 C12orf57 RAN SPPL2A RAD23B IGLL5 HAUS6 SAFB2 ATP5ME UBE2K USO1 PAXX COX6C SNRNP70 VPS26A PCYOX1 POLR2E PRAF2 AAR2 ACOT9 KRT19 RPLP1 IVD SRSF3 GTF2A2 BRIX1 FLNC SSU72 CUL2 VPS25 RAB10 ALYREF ITPA FTH1 NUDCD1 GCLM S100A2 ANXA5 RDH13 RPA3 DTYMK CTSZ CAB39 RPN2 ALDH1A3 GMPS SNRPD1 CAND1 NDUFS1 SUPT6H SRP68 GRB2 PA2G4 PRDX5 DKC1 RBX1 TPI1 MKI67 COXFA4 AATF DCTD MT-CO2 DNPH1 ESYT2 NDUFA9 TIMM44 SRSF2 PLCG1 ARFRP1 SEC24C SNX12 AP2B1 UQCRQ RUVBL2 NDUFA2 ATXN10 IRS1 DPYSL3 CLTA UBA6 KIF4A ACOT13 RPS8 EMG1 FKBP1A TFG SYNE2 KIAA2013 CRKL PSMD11 BLVRA NXN ACTBL2 TOP2A PSPH ACTN4 APOBEC3G PSME2 XPO7 NSUN2 TAF5 RPS7 CDC42 CKB PSMD14 PABPC4 TWF2 ARL6IP5 WNK1 RPS11 ESD COL6A1 ICAM1 TCHH FAM120A MRPL20 QRICH1 EWSR1 TOMM6 PCM1 RBP4 DCUN1D1 PSMD4 EDF1 NOP56 PTPN23 RPL4 SAP18 MRPS25 CPOX CPPED1 RPL11 MCM7 SRSF9 FBLL1 DHX16 TBC1D9B GOT2 SRSF6 TYMS NOP10 COG3 UTRN GLB1 RFC4 VASP PELP1 NPM1 FAM91A1 ARHGAP17 DPM1 TASOR2 ASCC1 NDUFB3 POFUT2 ATP5PO SEC63 TTN EXOSC3 MRPL47 PSMG2 ZW10 EIF5B FUBP1 STAU1 DHX38 NAA15 NDUFA3 KPNA4 LONP1 DNAJC8 STAT3 S100A6 DNAJC7 NOP58 PPIC TPRKB RPS4Y1 SYAP1 HIP1R AP1B1 SNX2 PDIA4 GINS1 WARS1 SKP1 KIF2A CCT4 RAB2A RPL30 MRPL32 ELOB HAT1 SMARCA5 CSPG4 HOOK3 RPL10A RAB3GAP1 RTTN MRPS6 MCM2 PES1 CPD MRPS18C TIMM13 PDLIM7 SAP130 SCRIB MRPL18 COPG2 COQ7 BSG SMARCAD1 GFUS USP10 NDUFA6 EXOSC6 CARM1 MYH10 PPFIA4 EIF4G2 RBM12 TXNDC17 HNRNPU UPP1 NAE1 P3H1 FKBP15 NDUFS8 ATP5PB FLNB EXOSC2 GTPBP4 SEPHS1 GOLPH3 EMC1 TMEM109 HNRNPK RRM1 GLOD4 DARS1 KDM1A ISG15 DNAH1 GLRX3 CLTCL1 TARS2 PLOD2 LYRM7 PTMS SURF4 UBXN1 PFKP CLIP1 PACSIN2 OGA EIF4G1 POLE4 MBD3 RTN1 MRPL41 CMPK1 RPL27A NUP37 KRTCAP2 NPM3 DUT SEC16A HNRNPAB NUDCD2 LRRC47 ATAD3A LRSAM1 NDUFB10 ZC3H11A ABHD10 METTL1 HSPA5 LIG3 LHPP KTN1 ZFR ENO2 NRDC BASP1 TPM1 FLOT1 MRPL23 TRIP10 CARS1 PCNA PRDX6 ACSL4 TLN1 FKBP2 SDF2L1 EIF3I MRPS27 RPS24 RPS27 CLUH CTR9 RRP1B OSTC PPIL3 FAF2 TNPO3 CRADD NUP188 SLC39A7 PUS7 PSMB2 OPA1 DDX54 GPC1 LYPLA1 ANXA1 RPS20 POLRMT HSPE1 UBE2C PNP TP53 PYM1 RPL8 SARNP ATP5F1B DARS2 CUL5 AKAP12 APOL2 GPD2 CD55 POLR2C ANXA3 COLGALT1 AQR MTHFD2 TUFM SF3A3 DNAJC19 MOGS CDCP1 DLG1 MDK RPN1 TST PKM GOLGA7 NUDT15 NDUFV2 PRDX3 GNB2 YWHAE H1-0 GPS1 COL1A1 SYNCRIP CCT7 BCAT2 FBXO2 MAPK3 DYNLL1 NSF EIF2AK2 CEBPB INPPL1 MGST3 LMNB2 TPP2 RAB39A LAMTOR4 TUBB8 MARCKS DDX46 NAPRT UTP11 SSBP1 SNX3 SFRP1 DHRS7 HSP90AA1 PSMF1 RPS3A NAA25 NHERF1 TMEM256 RHOG SLC25A1 CNPY2 PHF5A RBM39 PRKCSH NR2C2AP UACA SNX24 DCTN2 SRI AIFM1 DEGS1 RPS27L BCL2L13 ABCF1 HNRNPDL SORD FH MLXIP MIX23 MESD RPS6KA3 NUP205 CSTB USP5 SPCS2 NOP2 SEC13 CANX NDUFS3 ZYX MKKS NSA2 LDHA VDAC2 MRPL37 RAB13 CCT8 CPNE3 TMEM33 H1-10 KHSRP GNPDA1 DYNC1H1 RBM14 ASS1 GSTO1 GBF1 MTHFD1 PPP6C CHD4 TMCO1 LIN7C CAPG NUP43 MINPP1 SYNGR1 TRIM25 RIC8A EFTUD2 QDPR BTF3L4 UNC45A POR TSPAN10 TUBB4A ZC3HAV1 PLS3 NUP214 LMAN1 PRPS1 ADAM9 COPB1 CES2 RELCH APOO GLUD1 CAV1 ATP5MG AP1G1 UCHL3 SRPRB NDRG1 NDUFB11 STRN3 U2AF2 HGS MRPL53 PICALM GTPBP1 NENF COPE ELOC NUP93 MYG1 TUBB SF3B5 PMVK SEC62 CYCS AARS2 SULT1C3 TGM2 RPA2 HMOX2 MRPL14 SLC25A11 SMCHD1 RNPEP VCP DNAJB11 PSMB6 CAPN1 PFAS SSR4 CSDE1 TMEM14C FUS ZC3H4 RPP14 PDPR TUSC2 RPL10 FKBP5 SPC24 EEF2 RO60 MSH6 ANP32B MAPK1 FBLN2 CNBP TSG101 CRTAP AASDHPPT MRPL9 LACTB2 RPL24 ITGA3 GSS CISD1 ATP5MF-PTCD1 ACAP2 PBK MRPS28 HELLS TOR1AIP1 COTL1 PUF60 LARP1 DHPS PAWR TTC9C DNAJB1 MRPL40 SHMT1 RFC3 PDS5A CCDC9 FLOT2 ELAVL1 TKT CNP MRPS23 THUMPD1 HDLBP PARK7 SCO1 ADRM1 TXNL1 RAB7A PTGR1 THOC2 HINT1 TRIP13 HSP90AB1 MPST PAPSS2 CLINT1 SH2D4A FDXR GET3 STOML2 NNMT MYOF TRIM33 TSPO PYCR3 GIGYF2 PDXP PLP2 BCLAF1 PSMG3 PFN1 SCCPDH LDHB TMED5 IPO7 FLG2 VDAC1 COX20 HYOU1 DDX23 MRPL39 AFG2A DIABLO BCAM PLPBP DDRGK1 F11R WDR5 COL4A2 STRN4 SMAD4 TBCB PNPO MRPS35 SYF2 RTCB HSPA9 CHMP6 PGM2 SUCLA2 PDCD10 USP7 PSAP PSMD1 RANGAP1 COA3 RDH11 PRPSAP1 ATP2A2 MCTS1 GNG12 WDR77 DHX15 LMNB1 MACROD1 ITGB6 NUDT21 SF3A1 ASCC2 ADH5 SERBP1 RNF213 SF3B3 GRSF1 ISOC2 MAT2B FTSJ3 PRKAG1 CACYBP MRPL43 SUCLG1 CFL2 SAR1A H2AC21 CNN2 MACF1 UPF1 RNASEH2A RABIF L2HGDH HSPA4 WDHD1 SFXN1 PGLS UBXN7 RPL35A DRG2 IK HEATR1 AHSA1 EMC2 MRPL28 GPI ANXA11 WAPL HIP1 NARS1 PSME1 NIF3L1 STMN2 IMMT YARS1 LRRC59 DNAJA1 AGFG1 PDHB NDUFA13 GANAB CLNS1A HADH GALK1 BTF3 DDX6 DDX39A MYBBP1A RAE1 ETFA XPO1 NAT10 BLVRB KRT5 PXN CD44 CTNNB1 CENPF CSE1L PLOD1 PCNP NUP107 SH3GL1 LYPLA2 HNRNPA3 NDUFS7 H1-3 LSM1 AK3 IFT81 IDH3B RPL26 HNRNPM PYGL CYRIB CARD11 TRA2B PRMT1 KARS1 RNASEH2C AHCTF1 ACLY PLEC MCM5 GALE FLNA CBX1 POP7 MIF TCP1 P3H3 SSB DDB1 NUDT16L1 PPIB AP1M1 NANS PDIA6 CROCC PSMC1 EHD2 PAFAH1B2 TOR1AIP2 TMSB10 ANXA6 RPL7 MRPL17 IMPA1 DIAPH1 LAMP2 RUFY1 ALDH2 DDX5 DNAAF8 AP1S1 ECHS1 USP14 CEP250 RPL21 TFAM NCBP2 POLR1C PPP1CA LSM4 IPO4 GCN1 HACD3 MRPL1 STRAP PSMA2 AHNAK2 VDAC3 IGF2BP3 HSPB1 NUP133 COX17 ACAT1 SNRPF ABCG2 CD9 C11orf98 TEX10 DPM3 AKR7A2 NDUFA8 MTHFD1L RAB14 OGFR NDUFA5 UBE2N RTRAF RAB1A RAI14 CAPZA1 GNPNAT1 RPS4Y2 DSTN UQCC1 DPYSL2 ARPC5 SSRP1 SF1 ATP5MK CIAO2A EIF3L ANKFY1 SEC23IP USP9X GTF2I NIPSNAP1 KPNA2 PHAX MCM6 PLCB3 NIPSNAP3A MRE11 PSMB1 NOP16 MACROH2A2 P4HA1 CHRAC1 MAT2A BAZ1B NCAPD2 CYB5R3 GLTP ADD1 EDC4 HNRNPA0 HDDC2 RRM2 UFC1 HMGB1 COX7A2L MGST1 CDV3 SUGT1 NUP160 RCC1 DLST PHB2 NRBP1 GNB1 NAA20 DAP3 POLR2H ATP6V1E1 PRKAR2A SLC35A4 DPCD HIBADH DDX24 SF3B6 VPS29 CUTA PMPCB PRPF3 TAF15 ACADM MRPL4 MDN1 FASN PEBP1 DNM1 LAMA5 RPL32 COL12A1 DSP NDUFB7 NAGK EIF2D GNAI3 CAVIN1 MPRIP IMPDH2 GDI2 PRKDC NAXE CKAP4 TAF6 LTA4H RIN1 CD2AP NTMT1 ATP1B3 GAPDH TTC1 COPS3 ACTB VBP1 CBS SFXN3 CLIC1 H1-5 PEA15 KCTD12 OSBPL9 PPP1R7 PSMC2 MAP4 NONO PPME1 SERPINB6 HBA1 EIF3A MRPS26 SOD2 CHORDC1 UHRF1 CPSF6 CLEC3B EIF3B SCRN1 CPSF3 SNRPE LSM3 CHCHD3 ZRANB3 HADHB GUK1 DCTN3 RBM3 MRPL10 RPS23 RAB34 CAPN2 HSPBP1 ITGB1 RPS19 ERH CARHSP1 APEH DCK EPRS1 HUWE1 EEF1D ATXN2 SEC24A ILK CD59 VPS45 MARCKSL1 EIF6 PPP2R1A CHCHD2 TMEM214 OSBP LAP3 ERLIN2 MRPS11 KRT9 RPS15A SEC31A NIT2 NSDHL CKAP5 HSP90B1 VARS1 COX5B EPB41L2 PHGDH LIMA1 PRDX1 PRPS2 RANBP3 DNAJC10 GABARAPL2 PPIA TPR RBM15 PIGS SGTA NUP85 ILF2 ERP44 TUBGCP2 URB2 PFKL RRAS GNL1 PTRH2 TBCA CIZ1 HNRNPF ATP5F1A ALDH1B1 KATNAL2 KRT18 CEP164 RBIS DKK1 PSMA6 CCAR2 SRSF1 RAB5B ME2 TAB1 MAD2L1 HSPA2 SRP14 SAMM50 EPHA2 THUMPD3 RPS13 RAC1 DPP9 CS ATP5PD DPP3 PTTG1IP HIGD1A SART3 PFDN5 NAA10 ANXA7 FAM162A GSR SUPT4H1 ALDOA RPL6 TOMM70 FHOD1 DMD LRPPRC PSMD8 AP3D1 CTNNBL1 DHTKD1 YWHAQ MYO9B YBX1 CAND2 ITGB4 CNOT12 HLA-A DYNLT1 FEN1 PXDN NIBAN2 SDC4 ACAD9 UBE2V2 DNAJC9 MRPL58 DRAP1 EIF3J RPS4X MRPS34 ACTR3 CAPNS1 ELAC2 MLEC PSMD7 YWHAG EHD4 ATP5IF1 RPL28 UBAP2 TPM4 SCYL2 ENO1 TMEM263 UFM1 TACO1 LIMCH1 NDUFV1 NKX6-1 PNMA2 MDH2 DAD1 CHMP2A PSMB7 HP1BP3 PSME3 PRPF40A RARS1 SMC4 FUOM FN1 NUP155 SCAMP2 HNRNPR HADHA HTRA1 TP53RK PUDP CKAP2 PDLIM5 LMNA TRAK1 FARSB RHOA PSMD13 PTRHD1 PFDN1 RSU1 RAB6A CTNNA1 VPS35 TOMM40 MRPL44 WDR12 RANBP9 TRAP1 PDLIM1 TAX1BP3 CZIB DDX39B PFKM EIF1 ADISSP CSTF3 AIMP2 SEC22B RPP38 SMARCC1 AGPS TMEM11 ATP5F1C RRAS2 SLIRP PYCR2 THOP1 PGRMC1 GAR1 HDHD5 RPLP2 BCCIP VAMP3 MED22 CRYZ ARL1 PSMD6 RPL36 ITGAM BICD2 EIF3D PPIL1 FANCA EIF3M DYNC1LI2 STMN1 ACTG1 ABHD11 AP2A1 DYNC1I2 ITGA5 GPX1 RAB6B SHMT2 SERPINB1 PRPF8 GAMT VTI1B TMEM230 LMAN2 RPS6 PIGT GYS1 DIMT1 RIF1 NIPSNAP2 DDAH2 TIPRL NDUFB2 OVCA2 APOB LSM12 SNX1 SUPT16H PPT1 PPM1G FLII SNU13 ABHD14B DHX30 UBA1 POFUT1 MAP7D1 CDC5L TTI1 SLC25A24 SRRM1 AKR1B10 COMMD9 HSPE1-MOB4 CDIPT ANP32E TALDO1 LYRM4 KRT2 THBD SPR CD109 SELENOW TWF1 PLGRKT VKORC1L1 MRPL45 PLIN3 LAGE3 BANF1 RBM26 PPP5C EIF3H RPS2 SYMPK MTX2 BCL2L1 PLOD3 SPART CDKN2A CIAO1 SMS TXNDC12 ACTR2 CHMP4B UQCRC1 HMGB3 FKBP4 PGD PMPCA OSBPL8 RPL3 SYNGR2 TNS4 SLTM MRPL34 DDX1 H3-7 MYO1E TCERG1 ADI1 ILF3 PSMA4 UBE2O HK2 RAB5C NUCB1 HIGD2A SART1 PIK3C2A CPSF2 KCNK1 CNOT1 ARAP1 MRPL15 RPL9 NDUFB6 HSDL2 COX4I1 EIF3K BPNT1 LAMTOR2 MAPK1IP1L LGALS1 SS18L1 RCC2 SLC25A5 ALB CISD2 RPL14 DYNC1LI1 RSL1D1 XRCC6 ATAD1 PDS5B RNASE4 FAU MON2 TOP2B COPS7B GAPVD1 PPP1CB TOMM22 MTCH2 CENPV PDLIM2 RALY TUBB4B EIF3F EIF4H ROCK2 RAB23 PDCD6 SNAP29 PEDS1 COPS2 ATP5MF GLG1 ELP1 TMX1 PRKAA1 GSTP1 AARS1 SRP54 HNRNPH3 CSRP1 H2BC14 SACK1H NDUFA10 CTSD RPS28 RUVBL1 SFPQ ECH1 PSMA1 COPS6 CRK POLD2 RPL19 KRT7 NT5C SEC61G MRPS16 C5 LYPLAL1 H4C1 ANKRD26 AGRN MRPL11 EIF2S2 GDI1 PDCD2L GNAI1 PDF LLGL1 C8orf82 CCN1 C1QBP SUCLG2 WDR36 ADCK1 NDUFB4 TGFBR3 BAG6 CAD TNFAIP2 SF3B1 RPS5 UGGT1 RTN4 NCAPG FKBP11 GGCT QNG1 OCRL KIF2C SDC1 RPL7L1 FERMT2 EEF1G HSD17B4 SRP72 RPL26L1 FANCI DDX51 RPL12 SLC25A17 ECE1 VAMP8 RPL37 MTPN SNRPB2 CEP131 CLTC POLR2G ACYP1 MSN PPIH CPNE1 PREB RAB8B MRPS7 TNPO1 SDCBP NCKAP1 TNPO2 HPRT1 RAD50 PTK2 PPP1R12A RPS14 HINT2 NXF1 SDHA ADAR PDHA1 CCT6A CFL1 SOD1 DDAH1 TOP1 VAPA NPC2 DDX27 PSMD5 SRRM2 BID SND1 AK4 THBS1 RRP12 MAPRE1 ELOVL5 ARF5 CCT5 HNRNPC PRPF19 ARFGAP3 ACAA2 CDC37 TES COPS8 WDR18 GBE1 CTSB IFI35 TMEM126A MT-ATP6 MDC1 NDUFS2 ARPC5L DCTN6 FAM50A CISD3 THOC6 XTBD1 MTREX SSR1 XRCC5 MYH9 ACADVL PDCD11 GOT1 SEC23A DLGAP5 SNAPIN TARDBP XPO5 MEST ARPC1B PEPD SEL1L EPS8L2 UTP20 H1-2 YKT6 COX5A TSLIG3B RAB35 ATP1A1 DENR RACK1 TIMM50 MRPL49 DDX50 SMARCA4 IPO9 SMIM20 VCL MRPL38 TRAPPC6B DERA EIF2B5 CMC1 PGM1 DLAT KRT1 BZW1 RAP2B ATP6V1G1 NDUFA7 BCAS2 ARPC3 SLC16A3 NOLC1 TSFM PSMA5 HK1 SLC7A5 CAPRIN1 RPS6KA1 ZNF185 ARHGEF2 ISCA1 DOLPP1 LRP1 ANXA10 MAP2K1 RAB3GAP2 TPM3 PARP1 BUD31 MATR3 CAPZA2 DDX18 PTGES SUN2 FDPS NEMF MRPL48 PSMA7 GAA PAICS MAP1B PHB1 CTPS1 CALD1 IL18 ABCD3 JUP UGDH CCT2 IMP3 UBE2Z LRRFIP1 ADCK2 WBP11 SFN CTCF PYCR1 PTMA HSPA8 MCM4 TMED10 LMO7 APMAP PARP2 TMED9 TXNRD1 SNRNP200 ARL2BP GRPEL1 ATL2 NEK9 PSPC1 ACSL3 DOCK5 DECR1 HMGA1 ALDH7A1 SUPT5H PAFAH1B1 MVP NDUFA12 ALDOC DNAJC13 BZW2 RFC1 MRPL16 U2SURP G3BP2 NT5DC1 DNAJA2 METAP1 PVR GPAM RPL7A NT5C2 NME3 FASTKD4 THEM6 CHAF1B MRI1 CSNK2A2 OAT DCTPP1 COASY AJUBA PPA1 KIF5B NPLOC4 INF2 RRP9 CHMP4A TECR PDCL3 FLYWCH2 PFN2 PAAF1 EIF3E PTK7 CIAO2B PRPSAP2 TANC1 DUSP3 RPL15 PDAP1 NUDT1 SAFB RAVER1 RPL18A APEX1 SLC2A1 MED23 STAT1 MBOAT7 PDCD5 NTPCR PEX11B PRMT5 PSMD9 ADARB1 MCAM KRT10 PRG4 MED18 PLAA IFT25 DHX9 EXOSC5 NAA50 DCXR SON TXN ISOC1 TPD52L2 HYPK CLIC3 NUMA1 WDR1 HMBS PCBD1 RPL29 CLIC4 SIN3A POTEI ABCE1 SRRT ADNP XAB2 BAX LAMP1 TUBA1C FTL FARSA MYCBP CSNK1A1 DSG2 HSPA6 OXCT1 FBXO6 AFG3L2 PPID PARP14 CTNND1 UFL1 HSPH1 CCDC124 ATG7 ARL8B RABL3 CDK5 ACIN1 YWHAH ASF1B COPS4 EBNA1BP2 FAH ASNS EZR PRDX4 RTN3 ARPC1A G6PD CYB5B NCAPD3 SLC25A13 CIAPIN1 NAMPT RPS29 AP3S1 TIGAR LGALS3 ASPSCR1 PSMB4 BAG2 SERPINH1 PDXK IDE DNM2 CDH2 ABRACL EIF5 TK1 TRAPPC3 BUB3 ERGIC1 NUDT2 CBR1 PTBP1 GLO1 SMC3 NME2 KHDRBS1 RPAP1 PGK1 UGP2 RPL22 CTNNA2 HCFC1 S100A11 PHPT1 LUC7L3 ENY2 MRPL46 PALLD NQO1 TRMT6 NME1 MT-ATP8 TMPO DDX42 MSH2 PDCD6IP PCBP1 EIF4E CNOT9 HSD17B12 RTF1 YWHAB POLB SRSF5 EPPK1 DBI RAB21 ANXA4 LSM8 SLK GSN MMS19 AAMDC MMGT1 OPLAH H3C15 TMEM97 FIS1 PSMB3 RFC5 ACOT8 POLE3 GSTM3 LASP1 GFPT1 MCRIP2 MBNL1 FNDC3B RPP30 THRAP3 NUTF2 NDUFS6 XRN2 HSD17B10 TFRC SNX4 LYZ CHTOP SKIC8 PXMP2 HNRNPD FHL1 GART MRPS18A PSMC4 CBX3 ESYT1 UBTF VAT1 EIF2B4 PC ACTR1A ACO2 UBR4 MED1 GLIPR2 DYNLL2 FN3KRP NUP88 CBR3 TUBB3 CAPZB AIP HNRNPUL1 PIN1 RRBP1 MYO1C NUP210 DBN1 S100A10 SPTAN1 CCT3 CUL3 DAZAP1 XPNPEP1 ALKBH5 CALR PSAT1 MTFP1 NMT1 ENAH LETM1 ALDH16A1 EEA1 ARL3 PWP2 UBFD1 GMPR2 NAPA NAP1L1 GSDMD HNRNPH2 SERPINE1 CORO1C APOM EIF4B ATIC HAUS2 PLS1 AHCY PPAT NHP2 LAS1L PALM2AKAP2 SF3B2 NOL9 SMC1A MYO1B UBA2 IAH1 HDGF ERP29 EEF1B2 DEK CSRP2 RPRD1B RNH1 RANBP1 COPZ1 BST2 PCMT1 RHOT2 PSMD2 STOM TUBB6 SLC25A10 BNIP3 UCHL5 TCOF1 TOMM34 REEP6 POLR2B MAFF HSPD1 EPHX1 IDH3A DNM1L UBE2I KNTC1 MPG CRIP2 SNRPD3 GRHPR AK1 EMC4 UQCRB AKAP17A LANCL1 OLA1 COPS7A AIMP1 ARFIP1 OTUB1 IGF2R ETFB FANCD2 CNN3 MSRB3 WDFY1 SRM AP3B1 TMED2 UMPS GOLGA2 RPL18 RPS21 RPA1 DVL2 SRP19 TSN RPS15 H1-4 ZC3H14 DDX47 MTDH SYNE1 ERLIN1 NCBP1 REEP5 UBL5 NUP153 GATD3 RBM25 IDH1 MYL9 GNA13 FHL2 ELOVL1 ITCH MAGOHB COPG1 VAPB PDIA3 EXOSC4 ARHGAP23 SQSTM1 RALA VASN IARS1 PAFAH1B3 SEC61B ACBD3 PSMA3 UBL4A EIF4A1 SPTBN1 OSTF1 VKORC1 CHAMP1 NUDT5 VTA1 MELTF PRDX2 EXOC1 PNN

Column: mcr-22-0635_supplementary_table_s3_suppst3.xlsx-X2A_raw_data-Gene_names
Caption: Proteomics MeT5A isogenics and MPM cell lines  Click here for additional data file
Genes (1380): CTNNA2 PPIL1 RACK1 VPS29 TLR1 GEMIN5 TXNDC5 PRDX4 HNRNPC CCAR2 RAB39A NDUFA13 HSPA8 LSM3 COPG2 G3BP1 AHSA1 LSM2 MBNL1 PHGDH HP1BP3 DCTN1 RPL9 SNX24 APRT TFAM SON G6PD ALDH7A1 PABPN1 OGDH ACIN1 HSPA5 PCNA CIRBP ERH UQCRQ PTK7 MTA2 APEX1 PPP6C MCM7 PTGES2 MACROH2A1 KRT18 EIF4G2 MGST1 SERPINB9 VAT1 RAB13 TUBB HADHB P4HB PLOD2 APMAP PDIA6 TIMM44 FKBP3 HSPA4 UQCC3 PPIF ETF1 ACYP1 CTSD FUBP1 TEX10 PLIN3 SHMT2 HNRNPDL CBX1 UBL5 REXO2 PTGES3 HADH PSMF1 UBAP2L PARP1 UPF1 UBE2V2 HEBP1 RPS18 ITIH1 RPS21 RALY MRPL13 LDHB RRP12 TOMM40 ANXA4 XPO1 STRAP SERPINE1 DYNLT1 PYGB COLGALT1 C8orf82 FLNC UGDH PLOD1 EIF4H STOML2 SEC61B EXOSC3 TMEM14C PSMB6 RPL21 XRCC6 FARSA MARCKS HSD17B4 ATP5MK CDCP1 PRPF19 TMEM263 SSB EPRS1 ATP6AP2 PEPD MRPL23 GFUS P4HA1 MRPL27 NUTF2 LGALS1 SEC23IP XRN2 DBN1 KRT2 ABHD14B DPP9 RSL1D1 ECHS1 OSTC PRKCSH PPME1 RALB DPCD CHCHD2 H1-2 SNRPA RPL36 AK1 UBA1 YWHAH MRPL41 COPB2 CAPZB DECR1 TACO1 NDUFS3 PPP1CC PLCG1 H1-5 NOP2 ARPC2 FHL2 VPS25 CPNE7 VAMP8 CD109 PPIB SLC25A1 CLTA PSMD7 TMX1 DNPH1 VIM HTRA1 EIF4A2 IPO7 ADAR SKIC8 DDX50 DDX17 COPA UBE2S UFD1 ITGB6 MRPL43 SYNE2 MRPL19 COPB1 MCM3 LRRFIP1 CDK2 RPL13 PTPMT1 RAB10 WNK1 DYNC1I2 TLN1 CAPN2 PCMT1 EIF4B MCM6 MRPS10 GNB2 TOMM7 IDH1 TIMM10 EIF3I PRKG1 SFN CD44 UCHL1 RNH1 HSP90B1 UGGT1 PDIA3 ARL8A MSH6 RPP30 LYRM7 PSME3 MAT2B CSRP1 RAD50 PDCD6IP SRRT HMOX2 NASP HSDL2 MDH2 MAP7D1 EIF3F H1-0 PSMD3 ARPC3 UQCRC1 TK1 NOLC1 MRPL48 BID AKR1A1 TMPO NOSIP IDH2 DHX9 SRSF3 APOO GSTK1 MSN FN3KRP EIF3E RRBP1 SMC4 ROCK2 ACLY TUFM IAH1 CSTB PPP1CA ACAT1 NOP10 NUDT5 HSPA9 XPO7 CNN3 DRG1 ARHGDIA ELAVL1 RPS6 PSMD9 ARHGEF2 PSMA6 ANKRD26 ALDH1B1 CNBP RPL12 SNX12 PEF1 THRAP3 GPI FUS PABPC1 CBR1 PSMA4 MDH1 IGF2R KIF5B PTBP1 NDUFA6 GRHPR NAMPT RPS3A TUBB6 ATXN2L SEC11A SF3B5 EIF6 SUPT6H H1-4 CNOT1 PRPS2 POLR2E SNRPA1 PLAA BLMH TTC9C EPPK1 COX20 TALDO1 PLOD3 HINT2 TXNRD1 PPA1 HNRNPUL1 OLA1 MRPL16 ATP5MG EIF2B5 EEF1D FBLN2 ACTR2 MCM4 CTNND1 VASP ARFRP1 NUP93 NOP58 LRRC59 ESD SRM KHSRP IER3IP1 LLGL1 RPL5 MAPRE1 MKKS TCOF1 HNRNPA0 SCARB2 COPS7A COPS3 GSN MLC1 DIABLO SLC25A11 SNX3 NOP56 RPS27 CAV1 TMED10 THOP1 RAVER1 DDX18 ELOB UFM1 SRP14 SSR3 PEA15 PSMD8 FEN1 PTGES RPL26L1 PYCR2 RCC2 AK3 TOMM22 BRI3BP ASNS PRDX2 SNAP29 NDUFV2 SARNP PDHB TRIP13 CPPED1 SCRN1 TSPAN10 TMED9 LONP1 YWHAG GNAI3 NPM3 HIP1R NDUFA7 EXOSC4 RPN1 GBE1 TBL3 HYOU1 STX7 CHMP5 MEST RPL32 EFTUD2 UBA2 SF1 S100A13 ERP44 IDH3A MAP4 TPM4 LIMS1 CNP EIF4E NUDT21 RPL7A PPIA ARF5 DEK IMPDH2 ATP5PD SERPINH1 SEC61G UBL4A CCT7 RAN CLEC3B COX4I1 NDUFB8 CLIC3 CYB5B RTTN RBM14 SDHD PYGL MIX23 GCLM MRPL34 H3-7 LSM4 MRPL11 KRT9 DDX39B FLNA MRE11 ATP5F1D MT-ATP6 RPL24 LIMA1 IQGAP1 MYBBP1A BLVRB PAWR CSE1L USP5 MIF AK2 EMD COMMD9 SFXN1 RPL11 ZYX RPLP1 CLNS1A MRPS6 RPS24 ETFA NUP205 DCTD PMPCA DDX27 KATNAL2 RPS4X ATP5F1C BTF3 CYGB NDUFA5 GMPR2 EMC1 EGFR MYO1E NDUFS8 GSTP1 SSRP1 ARL1 RAB1A PSMD1 BRK1 HK2 NACA GCN1 RPLP2 ERO1A CNPY2 MYADM ARPC1B CHMP4B PSMB2 RPS3 GNG12 ROMO1 MYL6 RPS8 CANX SDHB USP14 GPX1 FAU SART1 RARS1 SF3B1 BAG2 RAB14 MYCBP MRPS28 PCBD1 RBX1 ADISSP HSPE1 BSG MLEC PYCR3 PDIA4 MRPL4 PSMA5 RALA POLR2H SUGT1 NDUFB3 NDUFB6 MYH14 CAPNS1 STAU1 PODXL UBA6 RUVBL1 PSMB7 P4HA2 NME1 RBM8A NUMA1 ATP5F1B PKM RPE UBR4 NSUN2 U2SURP GAA TRAPPC3 NNMT CNN2 AP1S1 MELTF YWHAE SLK NAXE SUPT4H1 GRB2 SND1 HMGB1 UACA ADNP ATP5PO DDX46 PFDN6 OSTF1 YWHAB RPL15 NAP1L1 PSMB3 EEF1B2 RPL8 ILF2 MCRIP2 HNRNPH3 TIMM13 DHX15 PPIH SF3B2 SOD1 DDB1 S100A10 PGM2 CHTOP DCTPP1 GSDMD TRMT61A SRP19 BCAP31 IFT25 GLRX3 ANP32E RPL31 LETM1 ACTN1 DAP3 LARP1 HDGF PSMD14 GMPS ATP5MF CFAP20 H4C1 SEC24B TMSB10 ADH5 SAP18 DNAJC8 CROCC ARPC5 NEMF ALB TXNDC17 VCP AK4 CTTN COXFA4 SRI ACOT13 HMGB2 FNBP1L UBE2C TIMM9 TMEM33 ITPA PRMT1 TRIM28 NPM1 CMC1 SLC16A3 ELOVL1 KPNB1 CHCHD3 GPX4 KPNA6 MRPS18A PSMD11 LGALS3BP NUCLEOLIN MYO1B ACO1 MYH10 MACF1 CAPG PSMG3 EIF4A3 SMC2 NHERF1 PICALM BCLAF1 UQCRB DDX1 SFPQ NOL7 RPS28 LYRM4 RPS13 SLC39A7 SSR4 RPS27L REEP5 VDAC2 SPTAN1 ITGA3 RAB3B DDX5 PRDX5 PFN2 RAB5C NANS MRPS23 FH PFKP MRPL20 PSPH RPL6 NQO1 CPNE1 PTMS LRPPRC COX5A ISG15 HSPD1 NDUFA12 HSD17B10 RDX RPS20 RPL23A TBCB IL18 TMEM11 EIF5B DLGAP5 FTL RRM1 LAMTOR2 MYDGF SDC4 PPAT PITRM1 PTRHD1 DPM1 RIF1 EEF2 PGAM5 IARS1 GNPDA1 GSR SLIRP ETFB SNRPC LIG1 MVP SLC25A4 PAFAH1B3 MCTS1 YWHAQ FSCN1 SRP68 FBL RPS23 SYNGR1 TPX2 ANXA3 CD9 AP2B1 RPS25 NDUFB10 ENY2 LMNA RHOC TMEM109 HNRNPAB VDAC1 CKB ICAM1 MT-CO2 WARS1 HINT1 EDF1 ANXA10 B2M ATP5ME CHP1 CCT2 RPL3 IPO5 MTAP TPM1 MATR3 PSMC6 IMP3 TPT1 MRPL40 AKR1B1 CTNNA1 RPS19 CIAPIN1 VARS1 SEC13 TASOR2 VDAC3 RDH11 RPS5 HNRNPF PAICS CORO1C ACADVL RCC1 SNU13 HSP90AB1 PRDX6 SPTBN1 SLC2A1 SMCHD1 ADH6 KRT7 MPST TAGLN2 MRPS34 CARHSP1 SNRPD2 RTN4 LSM1 DPYSL3 TMEM126A PTGR1 SKP1 S100A11 DLD FERMT2 PRDX3 OGFR ANLN PLP2 KRT10 SORD TARS1 PRMT5 EIF2S1 SF3A1 RTN3 RO60 MRPL18 HSPH1 COX7A2L STMN1 EIF3A PRKDC RPL14 PRPF8 FAM162A LAMA5 TKT GAPDH HNRNPK TOP2A CAP1 KPNA4 TOMM70 ACTR3 ITGAM PRPF3 CHMP6 SCP2 RPL7 EMC4 CFL1 ALDOC EIF5 TSN RPL35 PABPC4 EIF3K DTYMK DSTN UQCRC2 GRPEL1 PTMA GANAB ACTG1 DCXR EXOSC2 DBI DDX39A PDAP1 RAB8A TPM3 SLC25A24 AASDHPPT SH3BGRL3 FKBP4 TSNAX MRPS2 LSM7 TMEM256 DYNC1H1 SFXN3 EWSR1 PSMA2 NAA50 SRSF1 SDC1 CAPZA1 STOM REEP6 AIP GPC1 PSME1 PLEC AARS1 RPP14 ACTBL2 CYB5R3 HMBS C11orf98 SERPINB6 HNRNPL ARCN1 RPL4 NPEPPS FKBP5 ITGB1 TNFAIP2 CTSB NDUFB4 HDDC3 NIT2 CBX3 DARS2 RPS12 ACO2 CBR3 PFKL CAPZA2 NDUFA2 CKAP5 ADRM1 HCFC1 RTRAF DDOST MTHFD1 HPRT1 PNN FIS1 FASN IGF2BP3 HDHD5 TRA2B TUBB4A TAX1BP3 MYH9 CENPV AP1B1 GOT1 AHNAK BANF1 UBE2K UFC1 LDHA PCLAF CCT5 ADSL KTN1 CISD2 AKAP12 COL4A2 XTBD1 RANBP1 ATIC NDUFB9 DHX16 PFKM RPS11 SLC25A6 SPR PGD LIN7C SNRPF PSMB5 PSMC4 ILF3 RPS2 TOP1 MTREX NUP210 DAD1 HIBADH MCAM LAP3 TPD52 NARS1 GTF2I VPS35 TPRKB RHOA RPL29 SNRNP70 RPS29 SPAG9 HUWE1 NAPA ERGIC1 PSMC3 RPS9 PSMA7 NIPSNAP1 HGS KPNA2 POR TMEM230 HDGFL2 CAD ACOT7 GALK1 FBXO2 CALD1 CAND1 NDUFA8 FARSB PGAM1 LARS1 YWHAZ MCM5 PRPF40A MYOF KARS1 S100A2 TUBB4B KIF21B ANXA7 SLC25A10 RPL18 SLC25A3 YBX1 FAM32A PPP1R12A SF3B3 ACTN4 VAPA CSTF3 RAB7A UBE2M MYO1C PSAT1 MRPL14 COPS7B RPL27A CKAP4 RAB8B CLTB SRP72 SNRPD3 TUSC2 GOT2 ARF4 RPL10 ABCF1 SPCS2 LIMK1 UGP2 GMPPA PXYLP1 DARS1 EIF3B RPL38 SUB1 RPS15 RPA3 AKR1B15 HDLBP GSTM3 RUVBL2 CFL2 TBCA PSMB4 PRRC2C GNB1 GYS1 MESD EEF1G C1QBP XRCC5 PDCD6 MRPS7 PSAP KRT8 WDR1 SLC3A2 NDUFA9 RPL30 DYNLL1 THBS1 HSD17B12 COX5B NME3 RPL28 UROD TOP2B GLOD4 CTSZ PSME2 RPS7 TRMT112 BOLA2 HNRNPR MRPL53 NTRK3 TXN LAMP1 CACYBP MOGS IMMT CBX5 RPL23 TMED5 MRPL44 MRPL58 ERP29 TOMM20 PFAS KRT1 GSTO1 PAFAH1B2 EDC4 SYNCRIP AIMP2 LYPLA1 ALDH18A1 RPN2 ANKFY1 PIN1 GTF2A2 USO1 GATD3 SEC23A SLC25A5 G3BP2 CCN1 HEATR1 TMCO1 LMNB1 EZR ACP1 PTRH2 SAR1A TGM2 SDHA EIF3J SEC24C LMNB2 MYL9 RPL22 PFDN2 RAB21 ATP5PB TRAP1 UAP1 TPD52L2 THUMPD1 TNPO3 ESYT1 CPSF6 AHNAK2 TPR HNRNPM VCL LAMTOR4 ANXA6 DCTN3 U2AF2 COTL1 MRPL10 COX6B1 RPL35A WDR5 MAOA CLTC CS ALYREF PLPBP HNRNPD PGM3 MCM2 SF3B6 PDLIM7 DHFR CDC42 DUT SPCS3 VAPB ENO1 PNP HK1 ARL3 SGTA NCAPG AHCY MDK TFRC NAA25 XPO5 DRAP1 GFPT1 EXOSC5 PYCR1 ATP5F1A ARF6 PDLIM5 S100A6 SRSF7 PDXK DNPEP NIP7 COPS8 GLO1 NPC2 ASS1 SURF4 NSFL1C COPZ1 OTUB1 ACTB TARDBP CDC37 SNRNP200 NDUFS7 DPYSL2 PA2G4 RBM39 H1-10 ENAH RAB18 CHORDC1 FN1 CCT4 TCERG1 H1-3 PSMD2 PPP2R1A EIF3H DDX21 LSM5 CLIC1 CCT6A BCAM PDCD10 FTH1 COPE PCBP1 PRPSAP2 SEC22B RBM25 PRDX1 BAX RBP4 TPI1 ALDOA ARPC5L HSPB1 KHDRBS1 PSMA1 EMC2 PRAF2 PLS3 NUP214 RHOG PSMG2 PFDN5 PAXX PSMC1 FLII KIF11 EIF4A1 ELOC SDR39U1 RPL27 BASP1 SRP9 SSBP1 IPO4 MRPL17 PSMA3 CYRIB NGDN HNRNPA2B1 ZW10 RSU1 GOLGB1 EIF2S2 CCT8 PGLS STIP1 MAT2A BAG6 PFDN1 SOD2 QDPR DENR ARL8B PFN1 TAGLN HSP90AA1 DDAH1 UBXN1 HADHA MSH2 RPS14 SLC35A4 CD59 SSR1 DHX30 RPL10A PSIP1 PHB2 PEBP1 PPP1CB SRSF2 GGCT SMC1A CLIC4 PDLIM1 DNAJC19 HNRNPU SRRM2 EEA1 SUPT16H TMED2 NIT1 SNRPE UBXN7 COMT ANP32B TCP1 MTFP1 RPL18A RPS15A STMN2 RPL19 RFC4 GART TXLNA RBM12 MTPN ANP32A CALR PHB1 LASP1 PGRMC2 IARS2 ANXA5 RPRD1B HNRNPA3 UBE2I CAPRIN1 ECH1 POFUT1 NCKAP1 SMC3 H2AC21 MT-ATP8 PSMB1 CTPS1 DPY30 PGK1 RPS4Y2 PDS5B GMFB EIF3L PELP1 COX6C NIBAN2 DIAPH1 NUBP2 PARK7 HIGD1A CMPK1 CYCS DPM3 UCK2 IDE NTMT1 SNRPD1 NONO PHPT1 ANXA1 PPP1R7 PSMC5 PIN4 BTF3L4 NSF TCHH RBM3 PCNP APEH LGALS3 CCT3 VKORC1 RHEB TNPO1 FAH GLTP GDI2 MTHFD2 PDCD5 LMO7 EIF4G1 TUBB3 PGP NOP16 MGST3 NUDCD2 TBCD NUDC APOB NT5C POLE3 RAP2B CUTA FLNB S100A16 FKBP2 ATP6V1G1 CAPN1 NAA15 PRPF6 RRM2 MANF DNAJC9 MAGT1 EXOSC6 YKT6 ZRANB3 COPG1 MKI67 SUCLG1 TRIM23
